Source: Rummagene, which extracts columns of genes from supplementary tables. Genes are given as human symbols even where the study used another organism, and not in the table's order.

Genes (12): ACOT1, ACOT11, ACOT12, ACOT13, ACOT2, ACOT4, ACOT6, ACOT7, ACOT8, ACOT9, THEM4, THEM5
Column: v1.xml-Table_1-Gene_ID

Paper: PMC13599495
